Paper: PMC9418604
Source: Rummagene, which extracts columns of genes from supplementary tables. Genes are given as human symbols even where the study used another organism, and not in the table's order.

Column: mmc7.docx-0-From_Molecule_s
Genes (21): AGT APP CHST11 CP FANCD2 HLA-DPA1 HNRNPA2B1 IFNG IL1B IL6 MMP9 NFKBIA NOS2 PROC S100A9 SDF4 SLC2A12 TNF TP53 TSC2 YWHAE

Column: mmc7.docx-0-To_Molecule_s
Genes (21): AGT APOA1 APP BTRC CHST11 CLU CP FANCD2 HNRNPA2B1 IFNG IL1B IL6 MMP9 NFKBIA NOS2 PROC S100A9 SLC2A12 TNF TP53 TSC2

Column: mmc3.docx-2-Antibodies
Genes (5): CDH1 CHST11 CHSY1 DSE SNAI2

Column: mmc6.docx-0-Symbol
Genes (24): AGT APOA1 APP BTRC CHST11 CLU CP FANCD2 HLA-DPA1 HNRNPA2B1 IFNG IL1B IL6 MMP9 NFKBIA NOS2 PROC S100A9 SDF4 SLC2A12 TNF TP53 TSC2 YWHAE

Column: mmc8.xlsx-A549-Up-Gene_Symbol
Genes (195): ACAN ALDH3B1 ALOXE3 ALS2 ANXA10 ARHGAP29 ARHGAP39 ATRX B3GAT2 B3GNT5 B3GNT7 B4GALT1 BAZ1B BSND BTBD16 BTBD9 C9orf43 CADM2 CANX CBX2 CCDC149 CCIN CD1D CD48 CDK6 CENPF CEP89 CFTR CHST11 CIMIP4 CIP2A CLDN11 CNOT4 CP CPNE9 CSF2RB CYLD DCHS2 DIP2A DLX1 DNAJC3 DR1 DRAXIN DSG2 EDIL3 EIF1 EIF4A2 EPHA1 EPHA7 EPHB6 ERVFRD-1 ETFBKMT EVI2B F2RL1 FAM114A1 FBXO9 FCER2 FGD2 FGF4 FGFR1 FMO5 GATA4 GFRA3 GIT2 GNAL GOT1L1 GPM6B GRIK1 GRSF1 HAS2 HCLS1 HNF4G HS3ST6 IKBKB IL7R INTS4 INTS6L KCNQ4 KDM4B KIF17 KLF9 KLHL5 KSR1 LARP1 LLPH MAP4K2 MAPK8 MED31 MEF2A MET MFSD8 MGAT3 MKS1 MOV10L1 MT-ATP6 MT-CO1 MT-CO2 MT-CO3 MT-ND2 MT-ND4 MT-ND6 MTHFD1 NAV1 NCAM1 NCOA2 NF2 NOL4L NUDT4 P4HB PARL PATZ1 PBXIP1 PCBP3 PCED1A PDAP1 PEX14 PIP5K1A PITHD1 PLEKHB1 PLXNB1 PPM1F PRKAG3 PRPF38B PRSS27 PTPRO PYHIN1 RASSF8 RHCE RIBC1 RMP64 RNASE6 ROPN1 RPL37A RRAD RTN4RL1 SCAI SDHAF4 SFRP4 SKAP2 SLAMF6 SLC22A7 SLC22A8 SLC25A29 SLC35A3 SLC49A3 SLC9B1 SLC9D1 SMDT1 SPATA17 SPP1 SPRYD7 STRN3 STX16 STX3 SUV39H2 SYT13 TAS2R9 TBC1D22B TBL1X TEK TF TFPI TGFB2 TGFBR2 TLR7 TMED4 TMED5 TMEM106B TMEM39A TMPRSS15 TNFSF13B TOR2A TOX4 TSPAN11 TSPAN18 TTC23 TTYH1 U2AF2 UCHL5 UGT3A1 USP42 VPS50 VSTM2A WNT7A ZBTB40 ZBTB6 ZFYVE16 ZNF207 ZNF208 ZNF230 ZNF263 ZNF420 ZNF519 ZNF596 ZNF704

Column: mmc8.xlsx-A549-Down-Gene_Symbol
Genes (78): ADGRL3 AHNAK AHNAK2 C4BPB CA2 CALML3 CCN4 CDH15 CEACAM5 CEACAM6 CEMIP CLCN1 COMP CPA4 CXCR5 CYP4F11 DEFA4 DST DTNA DYNC1H1 EP400 EPCAM ERP44 EZH1 F5 FAT1 FBN1 FBN2 FGA FLNB FRYL GREB1 HECTD4 HP IL16 IL2RA IL33 ITGA4 KALRN KMO KRT15 KRT6A LPP MAP1B MDN1 MIA2 MKI67 MYCBP2 NMNAT2 NPY2R PCSK2 PRKDC PSG2 RASGRP1 SACS SCEL SCN3B SERPINB7 SLC4A8 SLC6A6 SLC8A1 SLIT1 SMAD6 SMG1 SNCG SORL1 SVEP1 SYNE1 SYNE2 TAL1 TFF1 TOX TRPC6 TRRAP VAMP8 VNN2 VPS45 ZBTB20

Column: mmc8.xlsx-H358-Up-Gene_Symbol
Genes (240): ACSL4 ADK AK9 AKNAD1 AKR1B10 ALDH3B2 ALG10B ANGPT1 ANKRD13C ANO1 AP1S3 ARHGAP24 ATP8A1 ATXN1 AZI2 BANK1 BLZF1 BRWD1 C1S C5orf24 C9orf72 CADM3 CALD1 CAMK1D CAPN13 CCDC142 CCNG2 CD24 CDH6 CDK9 CEMIP CHST11 CLEC4G CLMN COBL COX11 CP CPS1 CYP1A2 DCLK1 DENND1B DIPK1B DLD DNAAF11 DSEL DSP DYRK4 EFEMP1 EHHADH ELP2 EMSY ENPP5 ENTPD2 ERC1 EXTL1 FAM13C FAR1 FBLN1 FERMT3 FNDC3B FRMD4B FRZB FXR1 GAB1 GAREM1 GASK1B GLDN GLIPR1 GM2A GNAQ GPM6A GPR180 GRAMD1C GUCY1A2 HELLS HELZ HMCN2 HPGD HS2ST1 HYCC2 ICE2 IDH2 IGF2BP2 IGFBP7 IL17RD INSIG1 IPMK KBTBD7 KCNE4 KDM6A KDSR KIT KLHDC7A KLHL24 KRIT1 KRT4 KRT82 LIG3 LMF1 LRRC31 LXN LY6D LYPD6 LYZL1 MAGEA10 MBD5 MBTD1 MCM3AP MCM6 MCPH1 METTL3 MIER3 MINDY2 MMAA MMP1 MMRN2 MPP7 MRPL50 MTUS1 MYL12A MYO9A N4BP2 NBEA NCAM1 NHLRC2 NIPSNAP3A NIPSNAP3B NPHP3 PANK2 PARD3B PBLD PCNX1 PDE11A PDE4DIP PDE5A PKIB PLAA PLSCR1 PM20D2 PMPCB PPARA PPP1CB PRKAA1 PRKCI PRLR PRTG PSMA5 PSPH PTPN2 PXDC1 RAB14 RABGAP1L RAP2C RARRES1 RASSF10 RASSF6 RCAN2 RCHY1 RDH13 RGCC RHOBTB1 RIMS1 RREB1 RRM2B RSBN1 RUFY3 SAMD9L SAXO6 SCAI SCARF2 SCEL SCIN SCNN1A SEC24D SELENOP SETD7 SGMS2 SHOX2 SLC2A12 SLC38A4 SLC68A1 SLC9D1 SLCO4C1 SLCO5A1 SLITRK6 SP100 SPAG9 SPMIP9 SPPL2A SRSF11 ST6GALNAC3 ST8SIA1 STC1 STOX2 STRBP STRN STXBP5 STYK1 SUMO1 SYNPO2 TAS2R50 TBL1XR1 TBX5 TCAF1 TEAD2 TFAM TFPI TIMM17A TM4SF18 TMEM43 TMT1A TMTC3 TNFSF10 TP63 TP73 TPD52 TRIM14 TRMT10A TSPAN16 UBE2V2 UGGT2 VASH2 VPS13A VPS13C WAC WDSUB1 YAF2 YTHDC1 ZBTB20 ZC3H13 ZDHHC21 ZFP28 ZMYM5 ZNF107 ZNF311 ZNF347 ZNF430 ZNF623 ZNF746 ZNG1B

Column: mmc8.xlsx-H358-Down-Gene_Symbol
Genes (148): ABCG5 ABHD16A ACAA2 ACTG2 ADAMTSL1 ADAT3 ADGRG6 AGPAT2 AHDC1 AHSG AK7 AKAP14 ALK ALKBH5 AP4E1 APLP2 ARPP21 ATF5 ATN1 ATP8B3 AURKAIP1 BMP1 BTN2A1 C20orf202 C2orf72 CA12 CBLN4 CCDC57 CCDC66 CFAP92 CHGB CISH CLCN4 CLNS1A CNGA3 CNTROB COL6A2 COL8A2 CRLS1 CRYBA2 CYP1A1 DAPK3 DCAF15 DCDC2B DGKH DQX1 DRD2 EDN3 ELOVL3 EPB41L1 EPO ERGIC1 ERICH1 ETV6 FAF1 FAM209B FBXO10 FGF5 FGL2 FHAD1 FMN2 GATA4 GDF15 GLS GNG4 GUK1 HBQ1 HOXA11 HUNK ICAM2 IRAG1 IRF5 ITGA2B JARID2 JRK KCNJ15 KLF13 KLHL35 KLHL6 KLK13 KMT5C KNCN KRT27 LCK LEPROT LHX4 LUC7L3 MACROH2A1 MAP1LC3B2 MED28 MMP9 MTG2 MYBPC1 NFASC NGEF NIPA1 NTMT1 OSBP OSR1 PAQR5 PAX8 PBX2 PCCB PDE3B PDSS2 PHOX2A PIEZO1 PIGR PIK3C3 PLCD4 PLEKHH3 PRDM6 PRIMA1 RBBP6 RIMS3 RNF17 RUNDC3B SAMSN1 SAP30L SCNN1D SEC61A2 SEMA6A SEMA6D SLC10A7 SNED1 SOWAHC SPMIP5 SRPK3 ST3GAL1 TAS2R3 TMCO4 TNFRSF13B TNFRSF25 TPM1 TRIO TTC22 TTLL9 UBE2H USHBP1 VDR WDR7 ZC3H12B ZFP42 ZNF865 ZSCAN1 ZSCAN23 ZSWIM8 ZYX
